Paper: PMC7893067
Source: Rummagene, which extracts columns of genes from supplementary tables. Genes are given as human symbols even where the study used another organism, and not in the table's order.

Column: 41598_2021_83541_MOESM1_ESM.xlsx-S_table_13-Supplementary_Table_13_Genes_showing_upregulation_in_the_cyto_vs_cyto_C_analysis_and_downregulation_in_the_nuc_vs_nuc_N
Caption: 46.9 million reads per cytosolic sample. The cytosolic sequence reads mapped primarily to exons (84.**1**)  Supplementary Tables
Genes (42): NACA, TYSND1, MIF, CLPP, MCRS1, TEKT4, RPL19, EMC6, TIMM17B, PUSL1, HMX1, HSD17B10, YJU2B, ETV2, TSPAN33, TIMM13, MRPL12, SLC35A4, BBC3, ZNF513, RPS12, TMUB1, TMEM121, BAD, RAVER1, UXT, PPP1CA, PPIB, PSMD8, RPL26L1, PPP1R35, ECSIT, MRPS2, RPL23A, FBXL12, MVD, NDUFB11, H1-6, ARPC4, CHRNB1, LAMTOR2, MCRIP1

Column: 41598_2021_83541_MOESM1_ESM.xlsx-S_table_13-Unnamed_7
Caption: 46.9 million reads per cytosolic sample. The cytosolic sequence reads mapped primarily to exons (84.**1**)  Supplementary Tables
Genes (43): MRPL12, TSPAN33, HMX1, ETV2, TEKT4, CHRNB1, FBXL12, NOL12, NACA, LAMTOR2, TMEM121, TIMM17B, H1-6, RPL19, SLC35A4, MRPS2, BBC3, MCRS1, ECSIT, CLPP, YJU2B, HSD17B10, TYSND1, BAD, ARPC4, UXT, MCRIP1, PSMD8, PUSL1, TMUB1, EMC6, MVD, PPIB, RPL23A, TIMM13, RAVER1, PPP1CA, NDUFB11, RPS12, ZNF513, PPP1R35, MIF, RPL26L1

Column: 41598_2021_83541_MOESM1_ESM.xlsx-S_table_14-Supplementary_Table_14_Genes_showing_upregulation_in_the_nuc_vs_nuc_N_analysis_and_downregulation_in_the_cyto_vs_cyto_C; 41598_2021_83541_MOESM1_ESM.xlsx-S_table_14-Unnamed_7
Caption: 46.9 million reads per cytosolic sample. The cytosolic sequence reads mapped primarily to exons (84.**1**)  Supplementary Tables
Genes (11): MTREX, PLOD2, AK3, PEX3, PCMTD1, RYR1, CAMKMT, YAF2, POLR3G, GFM1, EXOC1
